Source: Rummagene, which extracts columns of genes from supplementary tables. Genes are given as human symbols even where the study used another organism, and not in the table's order.

Genes (2179): MSR1, CGGBP1, RPS19BP1, BICD2, MT-ND5, GRIA2, ZFHX3, RAD23A, YIF1B, COL8A1, DOCK8, TAX1BP1, EIF1B, ARPC1A, NBN, DKK3, RPS26, ZNF292, INSR, REXO2, BCAP29, CD14, SAT1, POU2F2, CFLAR, SAE1, HM13, PSMA4, PTRHD1, SSBP1, PTPRZ1, PDGFA, PRRX1, GLUL, ARL6IP1, FAAP20, PTEN, CYC1, COL1A2, NECTIN2, RHOH, SRGN, CDKN2A, TAP1, RTL8A, SPTBN1, NIFK, LCK, DNAJB6, PPM1K, BCL2, HIKESHI, TM9SF3, TUBG1, CRYAB, NPL, OTUB1, MT-ND4L, MRPL36, DCN, HSPH1, MCM3, MRPL13, MRNIP, NAIP, DSTN, C12orf57, RBPJ, EIF4G2, KDM2A, HLA-DPB1, NDUFAF3, TRIP6, MMP24OS, TMEM165, RPL21, SRP72, ERGIC3, FYB1, LRRK2, FAM133B, TM9SF2, EIF3L, SERPINF1, RPSA, BET1, DBI, SRPRA, ECH1, ZFP36, CCL5, ATP5PF, MXD4, CERCAM, IFRD1, PLPP2, NUCB1, COMMD6, CLEC7A, VSIG4, CIITA, SPTLC1, SCRG1, NDUFB4, PLAAT3, GPR183, LTB, RPL10, FAM114A1, RAD50, NDUFA8, SORL1, GNL3, STMN1, MYL12B, HSPB6, RPL35, PTPA, GPATCH2L, NFAT5, GNG11, CDKN1A, POLR1H, NUDC, ARL5B, CNIH4, MRPL18, PDXK, SNAPIN, ZNF37A, UFL1, RASSF2, MRPL51, ZNF431, C12orf75, NACA, LUC7L3, ELOVL1, RNASE1, CCL4, RPLP1, SPPL2A, MRPL37, HSPA1B, ARF4, PPP1CA, CD83, ZNF664, HSP90B1, RTN1, EEF1G, HES1, TPD52L1, COXFA4L3, BHLHE41, PLP2, MTHFD1, SIGMAR1, EWSR1, DNAJC7, UBE2N, PLTP, TMEM43, RPS17, VCP, NDUFA2, PRRC2C, SLC7A5, VCAN, PLK2, YWHAQ, SAP30BP, CLU, PSMC3, IER5, ST13, PHYHIPL, GPX3, ATP5F1B, RTL8C, CCT6A, B2M, COQ4, CCT2, BCL2A1, RAB13, SPECC1, C2, DNAJB4, NXT1, PPP4R3A, TSTD1, RCAN2, DYNLT3, CNN3, SRPX, CREBBP, NIN, EGR3, NASP, MT-ND3, CYTIP, VWA1, MED15, KRTCAP2, SURF4, GABPB1, LNPK, BCL6, GTF2B, NDUFA6, GAPDH, MMADHC, DNAJA4, DDX46, AFMID, KANK1, BCCIP, FAM110B, BRK1, LRRC59, LTAP1, PLD3, CLOCK, MNAT1, NFE2L2, PMP22, SNRPG, CFDP1, PIM3, MAML2, REEP5, C1QC, SMIM10L1, HIGD1A, TYMP, RACK1, KGD4, GPAA1, PSMB6, PRNP, ARHGAP45, TSC22D1, SERPINE1, RHOQ, RPS6KA3, MPV17, IRF8, JDP2, PPP2R1A, PPP1R14A, CPM, ATP5PB, RWDD1, MT1F, PRDX5, SRP14, FOS, MRPS5, ZNF462, CNPPD1, MACROH2A1, TCF4, VCAM1, WASL, GOLGB1, CCSER2, ZNF652, SPI1, ATRAID, MAX, MAP2K3, ATP5MK, PLXNC1, ZMAT3, ADIRF, RBM25, ATP5PD, JUN, CYP1B1, ASH1L, NLRP3, IL1RN, NDUFAF4, NTM, SLU7, CALM1, LILRB1, FIP1L1, TIMM17A, ADM, VPS29, SPRED1, PPIB, BAX, DOK2, RAB3IP, CHCHD10, CCL3L1, NNMT, SEMA3B, PURB, TIMP1, CD99, SYPL1, SATB1, KLF4, MT3, CD3D, MICOS13, TTC1, SYNJ2BP, MRPS6, DPY30, CALHM6, METRNL, SLC44A1, TOR1AIP2, KRT18, PANK3, CAVIN1, SUPT5H, RPS12, ARL6IP4, UQCRQ, PDP1, PDCL3, FPR3, CH25H, POMP, ATP8B4, ABRACL, PFN1, HLA-DQB1, HLA-DPA1, MRPL39, P4HA2, FBL, RPL13A, NOLC1, ANKRD11, NOVA1, LMO2, UBE2R2, TNFRSF1B, TGFB1, RUVBL2, FLNA, STX8, FLOT1, MRPL10, DDIT3, TNRC6C, TSEN15, MX2, CYTL1, SLC15A3, PEA15, PAICS, RPS27L, PCNX4, VPS13C, PSMF1, NCK2, RPL37, PTMS, IL10RA, DYNLRB1, NDUFA1, UBC, BCAN, MCFD2, BUD31, SCAF11, RALY, SEMA3A, TMEM106C, GOLGA7, EMP3, NFKBIZ, PIAS2, ZCRB1, PNN, ATP1B1, SDHB, MRPL21, HINT1, NR2F2, RPS8, MAP4K4, LYRM2, FMNL3, VEGFA, RAN, KLF10, KCTD12, TMA7, NUCB2, PDLIM7, NFKB1, ASAH1, MAT2B, SOX4, ARHGDIB, ZNRD2, C19orf53, PHIP, LPP, BRIX1, MESD, IGF1, RAB4B, PDIA6, FAM120A, HSPA8, SDC3, CELF2, SELENOS, CSNK1G2, ACTN4, LSAMP, BAZ2B, GOLGA2, MEIS2, ZNRF2, RBM8A, ADAMTS1, ISLR, WWTR1, ABI2, CTNNAL1, EIF2S1, ABI3, GNB4, CENPV, PTPRE, RPL39, SH3GLB1, RREB1, SPRY1, NID1, RSF1, RUFY3, CCNL1, ARPC5L, CDC42EP1, BIN2, SLC2A3, TRIM44, RPS10, TSC22D3, TMSB4X, SPCS2, TNRC18, DPYSL3, USP7, CIAO2A, LYN, SERINC1, FAM89B, EIF4A1, SGK1, TMEM106A, CFD, SOX8, RAB21, CD68, CNOT6L, TPI1, MBD2, MRPS21, TMEM243, SERF2, LACTB, PRDM1, PLD4, ERBIN, CCNY, SEC61G, MT1X, ZYX, CMTM3, CYB5R3, PTP4A2, NECTIN3, BIRC3, SNRPB2, SRRM2, BRD7, RPL9, DNPH1, PLOD2, UBL5, C1QA, KDM6B, ZFHX4, MT-ND2, DSEL, REX1BD, PPP1R14B, ATP5MG, CD3E, SAMD1, TRPT1, DNAJB1, PRDX4, TPBG, COL6A3, PLOD1, SMURF2, TOMM5, TMEM258, ST6GAL1, CPE, RAP2B, ID1, NME2, GYG1, EFEMP2, CPVL, RPS18, CRTAP, YARS1, ABR, MAGED2, ATP6V1G1, RBM6, NHERF1, SSR2, MMP14, OSTC, H1-0, MCUB, IL17RA, ABCA1, RGS12, S100A11, GEM, CHN1, LGMN, MAP3K2, SERPINB1, HLA-A, GSTO1, CAVIN3, NDUFS5, TCP1, GLO1, MRPS18B, PFDN5, SELENOK, RPL15, IKBIP, CLEC5A, RSU1, BCAP31, SVIL, FAM181B, ZMIZ1, UCHL1, SDR39U1, M6PR, POLR2L, LAMTOR4, FAM107B, MRPL32, R3HDM2, MED30, SUGP2, LYL1, NR4A2, CUTA, CCND2, SELENOW, OASL, PRCC, IL16, GNG2, MRPS14, COX14, PALD1, RPL8, BCAS1, ANXA2, MOSMO, ITGB1BP1, CMC2, ZEB1, RUNX1, SPARC, RPS29, IL1A, NRBP1, IGFBP5, CKS2, SRPX2, TMEM14B, BRI3, LAMP1, CLPP, BASP1, UXT, PDIA3, OPTN, ATP5F1E, BOD1L1, HSD17B12, GZMH, CD164, MDH2, PTGER4, LAMC1, MACF1, NAV3, PURA, COA3, AGO1, PLAU, TMOD3, ARL4D, PPP1R11, MT-ND6, PGP, EIF2AK2, HLA-B, SNX3, PRAF2, TMEM179B, FPR1, CD82, SORBS3, ACTA2, EGR2, CD320, KANSL1, IFITM3, CAV1, CXCL16, MYADM, PAF1, CLPTM1, LAMTOR5, MIF, TUBA1B, SLC25A19, NAMPT, RPS19, PADI2, DMXL2, TAGLN2, LRIF1, IFI27L2, SNRPA, NUDT3, RPA3, AHCYL1, ILK, AIP, ARL17A, ANXA4, UQCRH, YTHDC2, TRMT112, CD3G, SNRPD1, LRRC75A, FAM53C, CAV2, PPP3CA, MRPL24, CALD1, APOE, BAG3, CRIP1, PHKB, CARD16, TAOK1, EEIG2, HAPSTR1, HNRNPL, COL1A1, CCNI, RGPD5, MED10, GSTK1, PCDH17, MBNL1, HDLBP, CSF1R, TSC22D4, C3, CACUL1, ITM2A, APOO, ZNF791, RAPGEF1, SHTN1, BGN, CENPX, NOSIP, IGFBP6, FXYD5, EIF1, TIMM13, DDHD1, PIGT, GCSH, ATRX, MAP3K1, ARPC1B, YWHAE, WASHC4, LRMDA, ZC3H11A, IER3, NHP2, MED4, DNTTIP1, RNF7, MT-ND1, B3GNT5, SMIM26, FCGBP, GOLIM4, ELOF1, S100A8, GNG12, ANKRD36C, NRN1, ZFR, PSME2, CCDC59, SAP30, TGFBI, TMEM219, TASL, EXOSC4, GCC2, JOSD1, TNFRSF12A, YBX3, DYNLL1, GPR155, STIP1, COL3A1, TNRC6B, CHPF, ASS1, COMT, HS3ST1, SS18L2, POLR2F, PIK3R1, NDUFAB1, ARLN, A1BG, NDUFB8, ST3GAL4, TMSB15A, CEP170, FSTL1, SELENOF, RGS10, LBH, ARL1, TMED9, PCSK7, DPM3, KIDINS220, HSP90AB1, RPL27A, CX3CR1, LUM, SRGAP2C, ZBED11, PSMB3, NUTF2, PRKAG2, CMTM6, MRPL57, CSTB, H2BC12, GLMP, JARID2, CCL20, HK2, TMSB10, CAPZB, SLC39A7, TXNL4A, KRT8, HLA-DRA, COX7A2, LIMS1, MT-CO1, CCL3L3, TMBIM4, CDC42SE1, PDCD5, NENF, TTYH1, PSMB5, GNLY, RNF19B, SNX29, LOXL2, PSENEN, NOP58, GGA1, YPEL5, GALNT5, GATAD1, USP34, TPM3, HAX1, LRPAP1, HIGD2A, SDHD, APP, SNU13, APRT, NDUFC1, RAB11A, LTBP1, IK, PTPRS, NDUFB7, HSP90AA1, MYO1B, SIGLEC10, UFC1, OSBPL8, GZMA, TUBB2B, RCN3, RPL34, ATP6V1F, CDK4, CMIP, ARL4C, ATP6V0A1, AKAP9, MRPL55, ZSWIM6, AKAP13, PPP4C, TMT1B, CTSW, TMEM119, PSMC2, TOMM7, MYLK, CDC42EP3, GZMK, TCEA1, GPS1, SRGAP3, TTC19, ZCCHC2, CD247, RPL36, GMFG, EREG, SF3A1, RPN1, APOC1, CYSTM1, RAC2, CYP20A1, MT1E, UBE2C, TRAPPC3, PGLS, BOLA3, SMIM3, HNRNPH1, COPS8, SUPT16H, GPI, FOSB, USP1, SLIRP, RANGRF, MS4A6A, HSPB1, FGL2, GPM6A, RPS21, PLP1, FXYD6, P4HB, DUSP2, C1QL1, MIB1, DMAC1, SPART, BRD10, CD63, FCHSD2, PTS, MRPL52, PIP4P1, B4GALT1, SLC43A2, GNG5, FAS, PMVK, SOCS3, ITM2B, HELZ, PFDN4, ELOA, CCDC124, CALU, NDUFA3, ISYNA1, GCHFR, LY86, ANKRD36B, TLN1, PPP6R2, AIF1, UBA52, CXCL12, HLA-DMB, OTUD1, PLEKHO1, FCGR1A, C1S, NCAM1, KIF22, MCRIP1, BTG2, IER2, SLC5A3, RNF5, IL10, WDR11, PCMT1, UGCG, ANGPT2, C11orf96, CBX1, IL32, EIF3K, CACYBP, PHLDA2, ICAM3, CSNK1E, CHSY1, YBX1, CTSA, ZNF331, COX7B, ITGB1, TUG1, DCTD, ADAM28, CHMP4A, NCKAP1L, CREG1, IGFBP7, S100A4, IL13RA1, JTB, CCPG1, ADRM1, RNF13, CST7, NQO1, CCNDBP1, ATP5MC1, PTTG1, RBBP8, CNOT9, PSMB7, ZFAND2A, MYC, POLR1D, EIF4EBP1, HIPK2, ATP13A3, NKG7, EMP1, C9orf78, SUCLG1, FABP5, JMJD6, FKBP10, RPS15A, LMAN2, PFDN6, FGD4, PPA2, HPF1, NFATC2IP, WDR26, ELL2, COTL1, SF3B6, WAC, RASSF4, TMEM230, DHPS, IRF2BP2, KIFAP3, MAPK1IP1L, IFNGR2, SYNGR2, DEDD2, TNC, VPS72, TIMP2, ATP5PO, PDLIM2, CALM3, LSM3, TNFAIP3, GNAI2, TXN, MAP3K8, EEF1B2, TNFAIP2, CHD9, ATM, DDX5, PLXDC2, IFI30, SUB1, S100A9, PPP1R18, DEGS1, COX6B1, ANKRD12, ID3, GRINA, GRID2, SLC16A10, GPX8, COX4I1, RPLP2, CRIP2, ORMDL2, SMCHD1, TRIM38, EVI5, DAD1, ATP1B3, ATP5ME, STK4, TPRKB, POLE4, JUND, PSMB8, TCOF1, SPOCK2, CYLD, NONO, LSM7, APOD, RPL31, CAMK1D, NUSAP1, SHPRH, PSMB9, RARRES2, TIMM23, CD9, COL12A1, NOP16, SLC12A2, MVP, VSIR, MZT2A, RPL35A, DLD, MINDY2, UBAC2, ADGRE5, SQSTM1, SOX2, STT3A, TBC1D2B, TRIM56, CELF1, SOX9, MRPL27, EDIL3, EIF2S3, PPIF, ACOT7, RASGRP3, EIF6, MOB1B, MYO1F, MYO9B, CTSZ, ANXA5, LAMTOR2, HCST, C11orf58, BPTF, MS4A7, LAMB1, PTMA, TOP1, CD58, TNK2, ACER3, IFITM1, NSFL1C, CAMSAP2, PSMA3, SF3B5, MARCKS, SHISA5, GCA, TAOK3, SELENOM, CFAP36, PPP6R1, ST8SIA4, PTN, C1orf56, RANBP2, SNRPC, SLC4A7, NFE2L1, PRKX, TES, GZMB, RICTOR, N4BP2L2, KHDRBS3, EMC4, NF1, LMAN1, IFT25, MLLT6, CLIC1, MYO10, SNRPD2, PNISR, FNIP2, WDFY3, ECM1, NUMB, IL18, RBM42, SRSF2, SF3B4, THY1, SNRPB, LEPROTL1, PSMA2, DSE, TCAF1, CSNK1A1, DDX39B, IL1B, HSPB8, TRAPPC6A, NSD1, UBE2M, SPEN, MFAP4, VTA1, MIGA1, HNRNPAB, APOBEC3G, CD2, PRDX3, SOX11, CADM4, IDH1, CCDC88A, BRWD1, CHMP1B, FTSJ1, ERLEC1, HNRNPA2B1, ITPRIPL2, RHOA, SH3BGRL3, KMT2C, EXOSC5, COX5A, GFAP, RPS4X, GLS, GALNT1, CYFIP1, COXFA4, TMED3, MKNK1, H3-3A, DNAJA1, WNK1, PPDPF, LAP3, ACSL1, PRPF40A, NGRN, REL, KMT5A, SCAND1, FCGR3A, RPL23A, CD7, OTULIN, GAP43, NOL7, MRPS12, SFMBT2, EIF4E, ELOC, NAXE, RPF2, COL14A1, SFT2D1, UBB, SLCO2B1, RHBDD2, MAGED1, TFRC, PRR13, DENND3, SPPL3, COX5B, ZNF385D, CD59, MRPS24, COA6, CTSH, HOOK3, IFI27, ARHGAP21, NDUFA12, PAG1, ATP11A, HSPE1, DNAJB9, XRCC6, S100B, DOCK4, LPIN2, TCEAL9, NOP53, GUK1, NCOR2, NHLRC3, TFEC, S100A6, FRZB, ETV6, ZMAT1, UBA6, DNER, GRK2, WASHC3, SPNS1, PGRMC1, THBS2, MYL12A, STOML2, ERH, RPL10A, TIMCC, TSPYL2, BANF1, EIF4A2, TIMP3, HMOX1, NSA2, CCDC50, RPL7A, SGCB, TSPAN9, MRPL34, BACH1, TSC22D2, EMD, RPL28, BLOC1S6, AK2, ELOVL5, POSTN, ADA2, EEF1A1, SOD1, EMC7, MYCBP2, GFPT2, PHB1, NCKAP5L, SOD3, UROD, CCL4L2, HERC4, TMBIM1, MEF2A, ERI3, SPARCL1, MYL6, MXD1, MPG, UTP11, TMEM14A, ARHGAP26, AAK1, OGFRL1, FAM177A1, FMNL1, RHOC, PSME1, MIDEAS, POLR2J3, SRP9, ACP1, CCT4, COL5A1, SELENOH, SP110, HAMP, SKAP2, ATP5F1A, UBQLN1, NRP2, LCP1, ZNF207, EZR, POLR2K, PDIA4, RPS3A, RPS27, GRB2, EPM2AIP1, CHD2, VMP1, KIF1B, ATP5MJ, CD84, MDH1, RASAL2, ATP5MC2, TLNRD1, INPP5D, MLKL, TBL1XR1, LIMD2, ATP5IF1, IRF9, OAZ1, EIF3I, CTSS, SMDT1, PLIN2, EIF3A, NEDD9, HMGCS1, SELENOP, ETFRF1, SCG2, BAG6, NCF1, CWC15, UBE2A, NPIPB5, ZFP36L2, MEF2C, CYB5D1, RPL36AL, PHPT1, CD96, PSMB2, TPT1, NPM1, ABAT, ATP5F1D, NFIA, H1-2, TCIM, ANXA1, OLIG2, PSMD8, EMILIN2, PRF1, DAP3, RNPEPL1, ADPGK, GPBP1, POLR2G, DDX39A, PRDX6, GNAQ, HDAC1, MOXD1, NUPR1, FMC1, WDR83OS, TEX30, NFIL3, C6orf62, IER5L, MPC1, TAMALIN, TLE3, CDK2AP2, IDH3B, GTF2H5, LILRB4, EDEM1, MGP, PRKCSH, FOSL2, PRKCA, PPFIBP1, SMG1, PLAAT4, RTF2, GBP5, SUMF2, EXOSC8, AKIRIN2, TBCB, RPL41, SETX, CEBPA, TMEM176B, ZBED6, PDLIM4, SIRPA, TOX4, FN1, PDCD10, PSMA5, CTNNB1, RHOB, PDZD11, CSNK2A2, CD93, BTBD7, SCNM1, HIF1A, GRPEL1, SMIM30, AEBP1, APBB1IP, NDUFAF8, HMGA1, OST4, RPS24, FAP, PLOD3, MMD, CD163, SLC2A1, NDUFS7, UBL7, CCN2, YWHAH, CCT5, SBDS, PDE4D, JOSD2, LMNA, TUBA1C, LAT2, TLR2, DLL3, UQCRC1, HSPA5, ZMYM2, ARF1, TRIR, CD52, VEGFB, LHFPL2, FOXN3, PTGS2, DPM2, UQCR10, PRMT1, KARS1, URM1, USP36, COL4A1, KXD1, RBPMS, MAT2A, POLR2I, TXNDC17, HOXB2, CLN8, ATXN2, EIF4B, ATF3, RTN4, PARVA, COPZ1, ZNF706, OCIAD2, ANGPTL4, TGM2, FKBP2, COL6A1, GAS6, BRD2, SEM1, AXL, PHKG1, CDK6, TUBA4A, MIDN, CEBPB, LEF1, HDAC2, VIRMA, ODC1, KPNA6, NDUFV2, EXOSC6, CTHRC1, PRXL2A, SQOR, UBE2L6, ARC, GJA1, SCO2, PPP1CB, COL9A3, RBM47, CEBPD, SDC2, TREM2, ATP5F1C, RPL36A, EEF2, SOX6, TCF25, SRRT, GDF11, TGFB1I1, CBL, GRK3, PCSK1N, C1QB, AGFG1, SEPHS2, COPS9, CYBA, IL10RB, PPP1R15B, ENO1, PFKFB3, IFIT1, VASH1, SRGAP1, MXRA8, DNAJC19, CKS1B, ODR4, ATP2B1, LY96, ETS2, HMOX2, TMEM205, RNASEK, SLC11A1, RPS15, ACTB, SF3A2, NKTR, UBL3, DDOST, RPL37A, COX7C, DUSP1, CYBB, RPS14, CREM, PSMB1, RSL1D1, ANP32E, SIGIRR, ALCAM, SGCE, PPCS, SHMT2, GZMM, ELOB, CALM2, SFRP4, H4C3, TMEM147, SF3B2, SH2D2A, DAZAP2, P2RX7, RGS3, HNRNPU, COX17, CDKN1C, BABAM2, TPM4, OLIG1, FNIP1, ROCK1, TTC14, LAMA4, TOP2B, LMO4, CLIC4, PEBP1, PPIC, XRCC5, ATP5MF, KLHL5, HMCES, CAPG, HSPA1A, BEX4, ANKRD44, RBM39, SESN3, RPS20, HIPK3, ARL6IP6, TPM1, AGO3, CNN2, PSMB4, CIB1, PKIB, TAGAP, COX8A, DDX17, NT5E, PABPC4, EIF1AX, INTS6, RAB34, PLEK, CBR4, TPM2, CAPN2, GK, ZFP36L1, MLEC, ROMO1, KLHL6, PCNX1, CDC50A, CCR1, ERRFI1, NUFIP2, AKAP12, RPS5, FDFT1, CTNND1, SKP1, RPS3, RPL14, ATXN1, SELPLG, BUD23, CYRIB, PGAM1, ANAPC11, FOXG1, NFU1, MAP3K20, NDUFB9, GLDN, TNF, RGS16, TNFRSF11B, PCOLCE, NDUFB11, BSG, MALT1, ITGAX, RAPGEF2, TUBB6, MED13, PREX1, GNPTG, JPT1, NDUFB6, CHI3L1, IL2RG, MRPL33, SLC2A5, LGALS3, SET, FCGR2A, ZDHHC12, VOPP1, TNFSF13B, RBIS, CCN1, ERG28, DNAJC8, LSM10, PARP14, ANAPC16, FUCA2, SNRPE, DNAJC15, IRF2BPL, DOCK10, PSMD4, SRSF9, NDUFS8, MFGE8, LRRC58, QPRT, CCNG1, ABL2, ANKRD13D, ARID3A, ZC3HAV1, RPN2, SEC61B, PAIP2, STAB1, RAP2A, CRK, NAA38, BHLHE40, H1-4, NFIC, CHD7, COL6A2, TRAM1, HLA-DRB5, ATXN7, CHD1, SOD2, CMC1, CADM2, TMED1, GNB1, CCND1, PIN1, RPS13, NPDC1, ELK4, ARL6IP5, SON, LGALS1, ANXA6, NIBAN2, MT1M, SBF2, SELENOT, LYZ, TMEM259, TZMP1, ARPC2, EMILIN1, GNG7, PIN4, DUSP23, BEX1, ALDOA, SSR4, PMP2, NAP1L1, NDUFB3, SAP18, CD4, HLA-DRB1, MYDGF, HAVCR2, KDELR1, SPATA13, RBX1, KIF5B, MT2A, ARMCX6, ATXN2L, TMED2, SERPINB9, MRPS18C, NFKBIA, RPL26, C5AR1, FBXO32, YPEL2, DGUOK, UACA, DOCK2, UFD1, KLF2, CA12, CXCL8, PPP1R15A, NBDY, WSB1, RGS5, MAFF, KCNQ3, ARMCX3, JMJD1C, CNBP, BMP2K, SEMA3C, METTL26, GPR84, SPP1, UFM1, NPC2, BAD, GADD45A, COX7A1, MRPL58, TMEM50A, BEST1, PKIG, ARID4A, KHDC4, TNFSF10, CISD3, TENT4B, RPS11, CREBRF, EAPP, SEC31A, S100A13, LPAR5, DYNLT1, SKI, PLPBP, MZT2B, SLC1A5, ANAPC13, PCNP, MEA1, BRD4, PRPF6, SF3B1, ADAM17, EPB41L2, CD81, ASF1A, SMARCE1, PAXX, ITGAV, PHLDA1, GTF2I, ADGRE2, SERPING1, RNF181, MARCKSL1, TANC2, FTL, RGCC, IFI44L, SMIM29, HMGB2, TNS3, SRGAP2, RPL22, HES6, CLEC2B, FCGRT, SLC25A37, G0S2, MGAT4A, YY1, SCIN, SLC20A1, ADSS2, OSM, CNIH1, INTS11, PFDN2, BRD1, FBXO11, UCP2, NUDT4, CKB, GABARAP, APOC2, MT-ND4, STEAP3, SWAP70, THAP12, ADAR, TTC3, FKBP8, MORF4L2, KDM5A, CMTR2, RAB11B, LYAR, MAF, ASPH, GNA13, MTDH, SPATA6, POLR2J, PHACTR1, BEX3, NOP10, ILF2, PKM, ESD, AP2S1, BTG1, ENSA, ZEB2, MDK, ADAP2, VAMP5, PABPC1, SIRAL2, PTGDS, CCL3, PLS3, NDUFC2, WDR1, NSD3, SRGAP2B, MIEN1, MAGOH, RPL17, OSER1, BIN1, PSMA7, METRN, UTRN, AREG, GADD45GIP1, CSRP2, MRPL22, ISG20, RIN2, ADNP, PTTG1IP, CHML, KIF5C, PRMT9, PDAP1, CAMTA1, ARL5A, SLC38A2, ARHGAP22, LY6E, EP300, SCAMP3, EIF5, HINT2, SHC1, SCD5, ZNF518A, NDUFB10, CD151, GPX1, GATM, UQCC5, MT-CO3, RB1, COX6A1, ZKSCAN1, EID1, CLDND1, RNF167, FAM162A, TOMM70, MRPL17, MERTK, TAF1D, PIP4P2, MORF4L1, MMP2, SEC13, TLR1, GSTP1, IGFBP3, MYL9, RETREG2, C14orf119, COPS6, CPEB4, CGAS, S100A16, KLF6, PPP5C, CRYZ, CDK11A, MAFG, COX6C, PDGFRA, EGFR, RPL18A, MT-ATP8, NIPSNAP2, ARRDC3, TMIGD3, C1R, GPR34, SKIL, DENND11, GPRIN3, DCXR, CDV3, PGK1, MT-ATP6, SOCS6, RND3, SEMA5A, RAB1B, IKZF1, DDX60L, TARS1, TET2, NRXN1, SIVA1, SLC25A5, MT-CO2, NFKBID, IFT57, CSRP1, POLR2E, MAP2, RPL27, IFITM2, DNTTIP2, USF2, NDUFB1, GLIPR1, PAM, S100A10, QKI, MAP1LC3B, IDH3G, MTLN, AGO2, TUBB, LAPTM4A, PCBP1, MARF1, BUB3, RNASET2, SYT1, ARHGDIA, DCBLD2, APC, SIRT2, SZRD1, CD302, DICER1, HDDC2, ALDH2, RASGEF1B, MRPL14, NCOA1, ATP6V0C, GPM6B, INAFM2, CYTH4, HTRA1, GTF2A2, ACTN1, IL6R, SERINC5, PDPN, NR4A3, GLRX5, GIMAP7, CCND3, CTSL, KMT2B, PPP2CB, APOBEC3C, LGALS3BP, CFI, CRYBG1, PLAT, CENPW, FRMD4A, FHL2, DPYSL2, DPM1, NIPBL, RPL18, ECE1, AMZ2, MPLKIP, LHFPL6, TRPS1, MFSD12, CAB39, BDP1, YWHAZ, ARHGAP24, WBP2, ELP5, SERTAD1, RDX, MDM4, RERE, CHCHD3, RPLP0, KIAA1586, OLR1, ZFYVE16, FAM32A, LSM12, NABP1, EIF2S2, REV3L, TM4SF1, SLC8A1, LAMA2, RNF213, CALCOCO2, PPA1, CD74, HCFC1R1, RCC2, PPIE, CFH, THBD, DUSP4, RPL5, LPCAT2, PAK2, SUPT4H1, RAI14, LSP1, PRKACB, CIAO2B, TMT1A, TIMM17B, UBE2G2, ENO2, TGFBR1, DGKH, HLA-DMA, RNF166, GOLGA4, COXFA4L2, ATP5MC3, NDUFB2, PDGFB, NDUFA13, STMP1, LAIR1, EPB41L3, COPE, UPP1, GNAS, PLK3, MAFB, HSPA6, AHNAK, ENTPD1, GORASP2, HBEGF, PYCR2, RTRAF, FUS, MGST3, HLA-DQA1, MT-CYB, TAGLN, NDUFS4, LIPA, GDI1, ITPR2, HMGN1, PUF60, CSF2RA, RAC1, CSF3R, ARID4B
Column: 13578_2025_1390_MOESM5_ESM.csv--TableS7_Comparison_results_between_newly_diagnosed_and_neoadjuvant_groups_in_single-cell_data; 13578_2025_1390_MOESM5_ESM.csv--Unnamed_7

Genes (422): TPRKB, CDKN1A, CNN2, AEBP1, SOX2, NFAT5, IL13RA1, FSTL1, FXYD5, UCP2, S100A16, RPS13, COL3A1, UQCC5, FCGR2A, SNRPC, IGFBP7, SERPINB1, LUM, EGR3, DUSP2, DCBLD2, VCAN, RPL10A, S100A11, CELF2, PDPN, MYL9, RTN1, HDAC1, NTM, RAC2, NPL, NKG7, SYPL1, CXCL16, COL1A1, PRDM1, TRIP6, PSMB8, CAV1, CD163, PLOD1, SLC11A1, TNFRSF12A, TIMP3, YWHAZ, MIDN, SERPINE1, COL4A1, GPX1, SRPX, RPS15, B3GNT5, GLS, CD3E, TGFBI, LBH, STEAP3, LAMC1, ABCA1, PTN, IFNGR2, C1QB, GYG1, YBX3, UBE2L6, HSPB6, FAS, IL10RA, RPS14, CD63, ID3, PRF1, CAPG, APP, RHOC, SPARC, LAMB1, LHFPL2, SOX9, SCIN, ARHGDIB, COL6A1, POSTN, ANKRD11, RPL7A, PSMB9, TNFRSF11B, IKBIP, TIMP1, HLA-A, ANKRD36C, NCKAP1L, UCHL1, PLD3, FRZB, CAPN2, LILRB4, RPS5, EEF1A1, RAB13, RPS15A, DAD1, COL8A1, SOX4, CTSZ, COL6A2, RPS11, APOC1, EMP3, KDELR1, LOXL2, RPLP0, RPN2, GNG5, PLOD2, DBI, S100A6, TMT1B, RALY, RCN3, GEM, GPR34, RND3, RPL35A, SPP1, TES, GZMA, STAB1, RBPMS, EEIG2, CD151, THY1, DKK3, EEF1B2, CD93, IL32, VEGFA, BASP1, SPRY1, TLR2, GNAQ, CNN3, RPS8, CAMTA1, PPM1K, LCP1, DPYSL2, IL2RG, KIF1B, TNFSF13B, TAGLN, TUBB2B, HSP90AB1, STMN1, C1R, RPL18A, FUCA2, RPL10, GSTP1, ATP6V0A1, CTSL, TNC, MS4A7, COXFA4L2, FCGRT, ADM, RPL13A, CD99, NT5E, AAK1, FNIP2, ANAPC11, CFI, METRN, PTGDS, RPS27L, NPIPB5, APOBEC3G, MFAP4, CIB1, CALD1, GNG2, TMEM176B, SPOCK2, GBP5, CERCAM, GPX8, TAP1, C1QC, PSMA7, CST7, IGFBP5, RPL18, MS4A6A, FCGR1A, GZMH, DSE, FAM114A1, COTL1, MMP14, LAMA2, RPL5, OASL, FPR1, EFEMP2, PHLDA1, COL1A2, CHN1, ZFP36L2, S100A4, RPL39, CRTAP, FCGBP, GNB4, RAB34, FKBP8, SEC61G, TSPYL2, RPSA, MRPL13, TRIM56, GNG11, PTTG1IP, CD2, SSBP1, GNA13, HES1, MXRA8, MAFB, GNG12, ANXA5, TPT1, SNRPE, B4GALT1, RBM47, ATRAID, HCST, CCL5, UBB, UQCRQ, CLIC4, GNG7, ETS2, LY86, ACTA2, ETV6, RUFY3, HSPA6, MGP, C3, PEBP1, DDIT3, NPC2, EPB41L3, ARHGAP21, MSR1, PSME2, ZC3HAV1, PRKX, ZCCHC2, SRGAP3, C1S, PPP1CA, CYBB, CTNNAL1, MYCBP2, SLC2A5, RAI14, NRP2, PLAU, RDX, PLAT, TUBA4A, RASAL2, ADAP2, FMNL1, PARP14, LGALS3BP, VOPP1, GOLIM4, CCSER2, TMEM147, MMP2, MAP2, WWTR1, CALU, ATP1B1, GMFG, SATB1, CYLD, CD14, BGN, DYNLT1, FN1, CPVL, SERF2, BANF1, CENPW, CALM3, PTPRZ1, PLP1, LYZ, PSME1, PHLDA2, PHPT1, UBE2C, HMOX1, VSIG4, TGFB1, DDOST, CYTIP, BTG1, NR4A2, TUBB, PRRX1, NRN1, GPX3, SEMA3C, HLA-DPB1, PAICS, IL18, CPEB4, LAMA4, FKBP10, VMP1, MYL6, C1QA, CKB, BEX4, CSRP2, SERPING1, CD9, SP110, ERH, FLNA, MYC, RPL27A, COX7A1, CPE, RCAN2, C5AR1, LIMS1, SIRPA, ARHGAP26, MT-ND1, IFITM3, CYBA, CFH, ASH1L, GSTK1, MARCKS, PRDX4, NCF1, PHACTR1, TNFRSF1B, LSAMP, RPL14, CD3D, EMILIN1, TUBB6, SPI1, RPLP1, PFN1, DPYSL3, NCAM1, COL5A1, ARMCX6, PLK2, NNMT, CTHRC1, ZYX, LSM12, MEF2C, TGFB1I1, PPIC, GPI, ODC1, BRWD1, ANXA2, GLUL, NID1, LAPTM4A, SPATA6, TRIM38, TPM2, SAT1, GCC2, BRI3, UXT, AIF1, LAMTOR2, CAMK1D, SF3A2, LTBP1, POLR2J, DOK2, PPP1R18, RTN4, CHI3L1, PLTP, LY96, MT2A, MYO1F, PDLIM7, CPM, HLA-B, EMP1, EDIL3, TUBA1C, GADD45A, LMO2, LGALS1, TREM2, HSPB1, RPS26, CD74, MDK, RPS3, PCOLCE, RPS4X
Column: 13578_2025_1390_MOESM11_ESM.csv--TableS11_Cox_analysis_results_for_intersecting_genes

Genes (22): CXCL16, HLA-B, TUBB2B, VMP1, MDK, PRF1, PFN1, TAGLN, COX7A1, SOX9, GEM, IGFBP5, RTN1, FRZB, AEBP1, POSTN, CFI, CPM, SPOCK2, CAMK1D, SPP1, DDOST
Column: 13578_2025_1390_MOESM12_ESM.csv--TableS12_22_prognostic_genes

Paper: PMC12083040
